Paper: PMC2952848
Gene lists read by software from the paper's tables and supplementary files (Rummagene). Names were converted to human gene symbols, whatever the organism studied; row order is not kept.

Column: supp_gkq376_Meiri_Sitbon_2010_Sup_Tables.xls-S6-Unnamed_8
Caption: Supplementary Data
Genes (11): AP1B1 HNF4A HSP90B1 IARS1 IK LIFR LRRN2 NAA25 SF3B3 TRAPPC4 UCK2

Column: supp_gkq376_Meiri_Sitbon_2010_Sup_Tables.xls-S10-Unnamed_2
Caption: Supplementary Data
Genes (331): ABL1 ABL2 ACSL3 AFDN AKAP9 AKT1 AKT2 ALK APC ARHGEF12 ARNT ASPSCR1 ASXL1 ATF1 ATM BCL10 BCL11A BCL11B BCL2 BCL3 BCL6 BCL7A BCL9 BCR BIRC3 BLM BMPR1A BRAF BRCA1 BRCA2 BRD3 BRD4 BRIP1 BTG1 BUB1B CANT1 CARD11 CARS1 CBFA2T3 CBFB CBL CBLB CBLC CCND1 CCND2 CCND3 CD74 CDH1 CDH11 CDK4 CDK6 CDX2 CEBPA CEP43 CHCHD7 CHEK2 CHIC2 CHN1 CIC CLTC CLTCL1 COL1A1 COX6C CREB1 CREB3L2 CREBBP CRTC3 CTNNB1 CYLD DDB2 DDIT3 DDX10 DDX5 DDX6 DEK DICER1 DUX4 EGFR EIF4A2 ELF4 ELK4 ELL ELN EML4 EP300 EPS15 ERBB2 ERCC2 ERCC3 ERCC4 ERG ETV1 ETV4 ETV5 ETV6 EWSR1 EXT1 EXT2 FANCA FANCC FANCD2 FANCE FANCF FANCG FBXW7 FCGR2B FEV FGFR1 FGFR2 FGFR3 FH FIP1L1 FLI1 FLT3 FNBP1 FOXP1 FSTL3 FUS GAS7 GATA1 GATA2 GNAQ GNAS GOLGA5 GOPC GPC3 GPHN H4C9 HERPUD1 HIP1 HLF HMGA1 HMGA2 HNRNPA2B1 HOOK3 HOXA11 HOXA13 HOXA9 HOXC11 HOXC13 HOXD11 HOXD13 HRAS IDH1 IDH2 IKZF1 IL2 IL21R IL6ST IRF4 ITK JAK2 JAK3 JAZF1 KAT6B KIAA1549 KIT KLK2 KMT2A KRAS KTN1 LASP1 LCK LCP1 LHFPL6 LIFR LMO1 LMO2 LPP LYL1 MAF MAFB MALT1 MAML2 MAP2K4 MDM2 MDM4 MECOM MEN1 MET MITF MLF1 MLH1 MLLT1 MLLT10 MLLT3 MLLT6 MN1 MPL MRTFA MSH2 MSI2 MSN MTCP1 MUC1 MUTYH MYC MYCL MYCN MYH11 MYH9 NACA NCOA1 NCOA2 NCOA4 NF1 NF2 NFKB2 NIN NONO NOTCH1 NOTCH2 NPM1 NR4A3 NRAS NSD1 NSD2 NSD3 NTRK1 NTRK3 NUMA1 NUP214 NUP98 OLIG2 OMD PAFAH1B2 PALB2 PAX3 PAX5 PAX8 PBX1 PCM1 PCSK7 PDE4DIP PDGFB PDGFRA PDGFRB PER1 PHOX2B PICALM PIK3CA PIK3R1 PIM1 PLAG1 PML PMS1 PMS2 POU2AF1 POU5F1 PPARG PRCC PRDM16 PRF1 PRKAR1A PTEN PTPN11 RAD51B RAF1 RANBP17 RAP1GDS1 RARA RB1 RBM15 RECQL4 REL RET ROS1 RPL22 RPN1 RUNX1 SBDS SDHB SDHC SDHD SET SFPQ SH3GL1 SLC45A3 SMARCA4 SMARCB1 SMO SOCS1 SRGAP3 SRSF3 SS18 SS18L1 SSX1 SSX2 SSX4 STK11 SUFU SUZ12 SYK TAF15 TAL1 TCEA1 TCF12 TCF3 TCL1A TET2 TFE3 TFEB TFG TFRC THRAP3 TLX1 TLX3 TMPRSS2 TNFRSF17 TOP1 TP53 TPM3 TPM4 TPR TRIM27 TRIM33 TRIP11 TSC1 TSC2 TSHR TTL USP6 VHL WAS WRN WT1 XPA XPC ZNF331 ZNF384 ZNF521

Column: supp_gkq376_Meiri_Sitbon_2010_Sup_Tables.xls-S10-Unnamed_23
Caption: Supplementary Data
Genes (67): ALK BCL11B BCL6 BIRC3 BRAF CBFB CCND1 CIC COL1A1 CREBBP DUX4 ERG ETV1 ETV4 ETV6 EWSR1 FGFR1 FIP1L1 FUS HMGA2 HOXA9 IGL IL2 JAZF1 KAT6A KMT2A MALT1 MAML2 MECOM MLLT10 MRTFA MYC MYH11 NPM1 NTRK1 NUP214 NUP98 NUTM1 PAX3 PAX5 PAX8 PDGFRA PDGFRB PLAG1 PPARG RAF1 RARA RBM15 RET ROS1 RUNX1 SLC45A3 SRGAP3 SS18 SSX1 SUZ12 SYK TAF15 TCF3 TEC TFE3 TLX3 TNFRSF17 TRA TRB TRD USP6
